Paper: PMC10218819
Gene lists read by software from the paper's tables and supplementary files (Rummagene). Names were converted to human gene symbols, whatever the organism studied; row order is not kept.

Column: ijms-24-08792.nxml--Gene
Caption: those genes seem to be associated with drug response to HU (Figure 1 and **Table 2**)  Variants associated with HU responseTTLL10ETAA1UGT1A1DCHS2MAP3K5NOS3PKD1L1ASS1DOCK1OR51B5SLCO1B1FLT1EML1MYBBP1ANOS2SLC14A1RHPN2EGFL6
Genes (18): ASS1, DCHS2, DOCK1, EGFL6, EML1, ETAA1, FLT1, MAP3K5, MYBBP1A, NOS2, NOS3, OR51B5, PKD1L1, RHPN2, SLC14A1, SLCO1B1, TTLL10, UGT1A1
